Paper: PMC8042097 (part 1 of 5)
Gene lists read by software from the paper's tables and supplementary files (Rummagene). Names were converted to human gene symbols, whatever the organism studied; row order is not kept.

Column: 41467_2021_22225_MOESM4_ESM.xlsx-Sheet1-Unnamed_1
Caption: Differential expression analysis was performed and normalized counts were generated using the DESeq**2**  Supplementary Data 2
Genes (7): CLSTN1, INTS11, RAB42, GPR153, STPG1, PRKCZ, EPHB2

Column: 41467_2021_22225_MOESM4_ESM.xlsx-Sheet1-Unnamed_2
Caption: Differential expression analysis was performed and normalized counts were generated using the DESeq**2**  Supplementary Data 2
Genes (6): ATAD3A, OLFML2B, SDC3, KIF1B, SESN2, PLEKHG5

Column: 41467_2021_22225_MOESM4_ESM.xlsx-Sheet1-Unnamed_3
Caption: Differential expression analysis was performed and normalized counts were generated using the DESeq**2**  Supplementary Data 2
Genes (6): ZCCHC17, CASZ1, PRDM16, MAD2L2, FHL3, SMPDL3B

Column: 41467_2021_22225_MOESM4_ESM.xlsx-Sheet1-Unnamed_4
Caption: Differential expression analysis was performed and normalized counts were generated using the DESeq**2**  Supplementary Data 2
Genes (6): CROCC, DRAXIN, PHC2, GPR37L1, C1orf174, EDN2

Column: 41467_2021_22225_MOESM4_ESM.xlsx-Sheet1-Unnamed_5
Caption: Differential expression analysis was performed and normalized counts were generated using the DESeq**2**  Supplementary Data 2
Genes (6): PTGFR, DNAJC11, NEGR1, PDPN, MACF1, TMCO4

Column: 41467_2021_22225_MOESM4_ESM.xlsx-Sheet1-Unnamed_6
Caption: Differential expression analysis was performed and normalized counts were generated using the DESeq**2**  Supplementary Data 2
Genes (7): VAMP3, PRKCQ, ERICH3, UBXN10, CASP9, BCAR3, COL9A2

Column: 41467_2021_22225_MOESM4_ESM.xlsx-Sheet1-Unnamed_7
Caption: Differential expression analysis was performed and normalized counts were generated using the DESeq**2**  Supplementary Data 2
Genes (7): RAP1GAP, S100A4, VWA5B1, ENO1, CABCOCO1, PODN, PLPPR5

Column: 41467_2021_22225_MOESM4_ESM.xlsx-Sheet1-Unnamed_8
Caption: Differential expression analysis was performed and normalized counts were generated using the DESeq**2**  Supplementary Data 2
Genes (5): NRG3, LRRC71, PLPPR4, ADGRB2, WNT4

Column: 41467_2021_22225_MOESM4_ESM.xlsx-Sheet1-Unnamed_9
Caption: Differential expression analysis was performed and normalized counts were generated using the DESeq**2**  Supplementary Data 2
Genes (6): EPHA8, PDE4B, PDLIM1, AGTRAP, NTNG1, TMEM54

Column: 41467_2021_22225_MOESM4_ESM.xlsx-Sheet1-Unnamed_10
Caption: Differential expression analysis was performed and normalized counts were generated using the DESeq**2**  Supplementary Data 2
Genes (6): HTR1D, C1orf122, LRRC8B, BBOX1, CCDC190, EFHD2

Column: 41467_2021_22225_MOESM4_ESM.xlsx-Sheet1-Unnamed_11
Caption: Differential expression analysis was performed and normalized counts were generated using the DESeq**2**  Supplementary Data 2
Genes (7): PIK3R3, RUNX3, FBLIM1, KLRF1, KCNN3, RGS4, PTBP2

Column: 41467_2021_22225_MOESM4_ESM.xlsx-Sheet1-Unnamed_12
Caption: Differential expression analysis was performed and normalized counts were generated using the DESeq**2**  Supplementary Data 2
Genes (6): SPATA6, RXRG, DBX2, WDR47, SYT11, MAN1C1

Column: 41467_2021_22225_MOESM4_ESM.xlsx-Sheet1-Unnamed_13
Caption: Differential expression analysis was performed and normalized counts were generated using the DESeq**2**  Supplementary Data 2
Genes (6): RSBN1, PLPP3, MFAP2, RPS6KA1, KRT6A, BCAN

Column: 41467_2021_22225_MOESM4_ESM.xlsx-Sheet1-Unnamed_14
Caption: Differential expression analysis was performed and normalized counts were generated using the DESeq**2**  Supplementary Data 2
Genes (6): ATP13A2, ALG6, KCNJ10, KRT5, SYT6, AZIN2

Column: 41467_2021_22225_MOESM4_ESM.xlsx-Sheet1-Unnamed_15
Caption: Differential expression analysis was performed and normalized counts were generated using the DESeq**2**  Supplementary Data 2
Genes (7): ATP1A2, CACHD1, SLC17A8, C10orf71, C1orf94, SDHB, CDC42SE1

Column: 41467_2021_22225_MOESM4_ESM.xlsx-Sheet1-Unnamed_16
Caption: Differential expression analysis was performed and normalized counts were generated using the DESeq**2**  Supplementary Data 2
Genes (7): CASQ1, PADI2, HIVEP3, MAEL, WLS, GJB6, C10orf105

Column: 41467_2021_22225_MOESM4_ESM.xlsx-Sheet1-Unnamed_17
Caption: Differential expression analysis was performed and normalized counts were generated using the DESeq**2**  Supplementary Data 2
Genes (7): RCC2, FAS, TMEM125, FCRLA, FPGT, ANKRD45, TEX26

Column: 41467_2021_22225_MOESM4_ESM.xlsx-Sheet1-Unnamed_18
Caption: Differential expression analysis was performed and normalized counts were generated using the DESeq**2**  Supplementary Data 2
Genes (7): MICOS10, ANGPTL1, ST6GALNAC3, CYP4X1, RGS10, THSD1, MPZL1

Column: 41467_2021_22225_MOESM4_ESM.xlsx-Sheet1-Unnamed_19
Caption: Differential expression analysis was performed and normalized counts were generated using the DESeq**2**  Supplementary Data 2
Genes (5): DNM3, CAMK2N1, HMX3, IFI44L, COLGALT2

Column: 41467_2021_22225_MOESM4_ESM.xlsx-Sheet1-Unnamed_20
Caption: Differential expression analysis was performed and normalized counts were generated using the DESeq**2**  Supplementary Data 2
Genes (6): FOXD2, BRINP2, ECE1, BRINP3, ADGRL2, SLC24A4

Column: 41467_2021_22225_MOESM4_ESM.xlsx-Sheet1-Unnamed_21
Caption: Differential expression analysis was performed and normalized counts were generated using the DESeq**2**  Supplementary Data 2
Genes (7): PRKACB, ALPL, LMNTD2, TRABD2B, TMEM238L, B3GALT2, C1orf21

Column: 41467_2021_22225_MOESM4_ESM.xlsx-Sheet1-Unnamed_22
Caption: Differential expression analysis was performed and normalized counts were generated using the DESeq**2**  Supplementary Data 2
Genes (7): ECHDC2, HS2ST1, PLXDC1, ID3, TNNI2, LRRN2, CRB1

Column: 41467_2021_22225_MOESM4_ESM.xlsx-Sheet1-Unnamed_23
Caption: Differential expression analysis was performed and normalized counts were generated using the DESeq**2**  Supplementary Data 2
Genes (7): CD34, LSP1, KIF21B, ACOT11, NIPAL3, DIPK1A, KCNJ16

Column: 41467_2021_22225_MOESM4_ESM.xlsx-Sheet1-Unnamed_24
Caption: Differential expression analysis was performed and normalized counts were generated using the DESeq**2**  Supplementary Data 2
Genes (7): G0S2, TSPAN32, SRRM1, ROR1, TMED5, NAV1, KCNJ2

Column: 41467_2021_22225_MOESM4_ESM.xlsx-Sheet1-Unnamed_25
Caption: Differential expression analysis was performed and normalized counts were generated using the DESeq**2**  Supplementary Data 2
Genes (7): ZNF593, CCKBR, RAB27B, PTGER3, SHISA4, TGFB2, ABCD3

Column: 41467_2021_22225_MOESM4_ESM.xlsx-Sheet1-Unnamed_26
Caption: Differential expression analysis was performed and normalized counts were generated using the DESeq**2**  Supplementary Data 2
Genes (7): UBXN11, PACC1, AGL, GALR1, TRIM49B, AGT, ELAPOR1

Column: 41467_2021_22225_MOESM4_ESM.xlsx-Sheet1-Unnamed_27
Caption: Differential expression analysis was performed and normalized counts were generated using the DESeq**2**  Supplementary Data 2
Genes (6): ADGRE2, NID1, CD5, CTSS, LYPLAL1, EXTL2

Column: 41467_2021_22225_MOESM4_ESM.xlsx-Sheet1-Unnamed_28
Caption: Differential expression analysis was performed and normalized counts were generated using the DESeq**2**  Supplementary Data 2
Genes (6): ANO1, EPB41, SUSD4, CHRM3, DPH5, SELENBP1

Column: 41467_2021_22225_MOESM4_ESM.xlsx-Sheet1-Unnamed_29
Caption: Differential expression analysis was performed and normalized counts were generated using the DESeq**2**  Supplementary Data 2
Genes (6): S100A10, TRIM49, HDAC1, CCSAP, GPSM2, ACBD7

Column: 41467_2021_22225_MOESM4_ESM.xlsx-Sheet1-Unnamed_30
Caption: Differential expression analysis was performed and normalized counts were generated using the DESeq**2**  Supplementary Data 2
Genes (6): TRIM49C, ZNF25, GPR45, AK2, RHOC, PCP4L1

Column: 41467_2021_22225_MOESM4_ESM.xlsx-Sheet1-Unnamed_31
Caption: Differential expression analysis was performed and normalized counts were generated using the DESeq**2**  Supplementary Data 2
Genes (6): SLC16A1, NTF3, FAM78B, ZNF362, ZNF488, PHYHIPL

Column: 41467_2021_22225_MOESM4_ESM.xlsx-Sheet1-Unnamed_32
Caption: Differential expression analysis was performed and normalized counts were generated using the DESeq**2**  Supplementary Data 2
Genes (7): ARHGAP22, KCNMA1, ANO2, TEKT2, NIBAN1, TBX15, MSTN

Column: 41467_2021_22225_MOESM4_ESM.xlsx-Sheet1-Unnamed_33
Caption: Differential expression analysis was performed and normalized counts were generated using the DESeq**2**  Supplementary Data 2
Genes (7): CSRP1, GALNT6, CRTAC1, PCDH15, MRPS15, EFHD1, TXNIP

Column: 41467_2021_22225_MOESM4_ESM.xlsx-Sheet1-Unnamed_34
Caption: Differential expression analysis was performed and normalized counts were generated using the DESeq**2**  Supplementary Data 2
Genes (5): FAM13C, ERFE, TSPAN8, ATRNL1, GNL2

Column: 41467_2021_22225_MOESM4_ESM.xlsx-Sheet1-Unnamed_35
Caption: Differential expression analysis was performed and normalized counts were generated using the DESeq**2**  Supplementary Data 2
Genes (7): ANK3, ROBO2, SF3A3, CA14, IFITM10, DCN, PLEKHA6

Column: 41467_2021_22225_MOESM4_ESM.xlsx-Sheet1-Unnamed_36
Caption: Differential expression analysis was performed and normalized counts were generated using the DESeq**2**  Supplementary Data 2
Genes (7): DKK3, KLHDC8A, FOXN4, BMP8B, TDRKH, CCDC80, ZNF365

Column: 41467_2021_22225_MOESM4_ESM.xlsx-Sheet1-Unnamed_37
Caption: Differential expression analysis was performed and normalized counts were generated using the DESeq**2**  Supplementary Data 2
Genes (7): TMEM79, TBX3, CDK18, REEP3, ABCG2, FOXJ3, LUZP2

Column: 41467_2021_22225_MOESM4_ESM.xlsx-Sheet1-Unnamed_38
Caption: Differential expression analysis was performed and normalized counts were generated using the DESeq**2**  Supplementary Data 2
Genes (6): RIMKLA, GALNT9, ASB5, FIBIN, MICU1, RASSF5

Column: 41467_2021_22225_MOESM4_ESM.xlsx-Sheet1-Unnamed_39
Caption: Differential expression analysis was performed and normalized counts were generated using the DESeq**2**  Supplementary Data 2
Genes (6): PPCS, NES, KAT6B, SERTAD4, CFAP90, SLC1A2

Column: 41467_2021_22225_MOESM4_ESM.xlsx-Sheet1-Unnamed_40
Caption: Differential expression analysis was performed and normalized counts were generated using the DESeq**2**  Supplementary Data 2
Genes (7): SERTM1, P3H1, TLR5, PEA15, RGR, ISL1, LRRC4C

Column: 41467_2021_22225_MOESM4_ESM.xlsx-Sheet1-Unnamed_41
Caption: Differential expression analysis was performed and normalized counts were generated using the DESeq**2**  Supplementary Data 2
Genes (7): CD82, NCSTN, OLFM4, CNIH3, PCDHGC5, CCSER2, EBNA1BP2

Column: 41467_2021_22225_MOESM4_ESM.xlsx-Sheet1-Unnamed_42
Caption: Differential expression analysis was performed and normalized counts were generated using the DESeq**2**  Supplementary Data 2
Genes (7): RAB20, OBSCN, LRRC10B, IFIT2, ATF6, KCNMB1, RNF220

Column: 41467_2021_22225_MOESM4_ESM.xlsx-Sheet1-Unnamed_43
Caption: Differential expression analysis was performed and normalized counts were generated using the DESeq**2**  Supplementary Data 2
Genes (5): ADD3, KCNK7, PBX1, ZSWIM5, PGBD5

Column: 41467_2021_22225_MOESM4_ESM.xlsx-Sheet1-Unnamed_44
Caption: Differential expression analysis was performed and normalized counts were generated using the DESeq**2**  Supplementary Data 2
Genes (7): GPR68, AFAP1L2, HPDL, AGMO, ILDR2, FAM181B, CAPN9

Column: 41467_2021_22225_MOESM4_ESM.xlsx-Sheet1-Unnamed_45
Caption: Differential expression analysis was performed and normalized counts were generated using the DESeq**2**  Supplementary Data 2
Genes (6): SERPINA1, PRCP, POU2F1, INSYN2A, FAAH, KCNK1

Column: 41467_2021_22225_MOESM4_ESM.xlsx-Sheet1-Unnamed_46
Caption: Differential expression analysis was performed and normalized counts were generated using the DESeq**2**  Supplementary Data 2
Genes (7): SERPINA5, DLG2, SBF2, PLD5, CD247, GPX7, ZNF804B

Column: 41467_2021_22225_MOESM4_ESM.xlsx-Sheet1-Unnamed_47
Caption: Differential expression analysis was performed and normalized counts were generated using the DESeq**2**  Supplementary Data 2
Genes (7): PARVA, SUCO, CPA5, GRM5, MAGOH, AKR1C3, DLK1

Column: 41467_2021_22225_MOESM4_ESM.xlsx-Sheet1-Unnamed_48
Caption: Differential expression analysis was performed and normalized counts were generated using the DESeq**2**  Supplementary Data 2
Genes (7): SOX6, ARHGAP20, SSBP3, PLXDC2, RC3H1, KIF26A, SGCZ

Column: 41467_2021_22225_MOESM4_ESM.xlsx-Sheet1-Unnamed_49
Caption: Differential expression analysis was performed and normalized counts were generated using the DESeq**2**  Supplementary Data 2
Genes (7): CDH23, ENTREP1, MAML2, CGNL1, CRYAB, KANK4, RABGAP1L

Column: 41467_2021_22225_MOESM4_ESM.xlsx-Sheet1-Unnamed_50
Caption: Differential expression analysis was performed and normalized counts were generated using the DESeq**2**  Supplementary Data 2
Genes (6): ANXA11, OTC, GRIA4, ASTN1, USP1, HEPACAM

Column: 41467_2021_22225_MOESM4_ESM.xlsx-Sheet1-Unnamed_51
Caption: Differential expression analysis was performed and normalized counts were generated using the DESeq**2**  Supplementary Data 2
Genes (7): ITGB3BP, ETS1, PRR32, NCAM1, CPLX3, RGL1, LDB3

Column: 41467_2021_22225_MOESM4_ESM.xlsx-Sheet1-Unnamed_52
Caption: Differential expression analysis was performed and normalized counts were generated using the DESeq**2**  Supplementary Data 2
Genes (6): THY1, CD9, LEPR, EMP2, SMIM10L2B, STAMBPL1

Column: 41467_2021_22225_MOESM4_ESM.xlsx-Sheet1-Unnamed_54
Caption: Differential expression analysis was performed and normalized counts were generated using the DESeq**2**  Supplementary Data 2
Genes (6): OPCML, DNAI4, PDZRN4, MLKL, ACSL5, KDM5B

Column: 41467_2021_22225_MOESM4_ESM.xlsx-Sheet1-Unnamed_56
Caption: Differential expression analysis was performed and normalized counts were generated using the DESeq**2**  Supplementary Data 2
Genes (6): HSPA12A, B3GAT1, LRP1, KCNK2, FOXL1, GADD45A

Column: 41467_2021_22225_MOESM4_ESM.xlsx-Sheet1-Unnamed_57
Caption: Differential expression analysis was performed and normalized counts were generated using the DESeq**2**  Supplementary Data 2
Genes (6): DPEP1, MARK1, BEST3, DEPDC1, KLRC2, BAG3

Column: 41467_2021_22225_MOESM4_ESM.xlsx-Sheet1-Unnamed_59
Caption: Differential expression analysis was performed and normalized counts were generated using the DESeq**2**  Supplementary Data 2
Genes (6): P2RX7, SIPA1L2, HMX2, MOV10, GPR19, ALDH3A1

Column: 41467_2021_22225_MOESM4_ESM.xlsx-Sheet1-Unnamed_60
Caption: Differential expression analysis was performed and normalized counts were generated using the DESeq**2**  Supplementary Data 2
Genes (6): TTF2, ETFRF1, DESI2, KRT13, GJB2, CFAP46

Column: 41467_2021_22225_MOESM4_ESM.xlsx-Sheet1-Unnamed_62
Caption: Differential expression analysis was performed and normalized counts were generated using the DESeq**2**  Supplementary Data 2
Genes (5): TNFRSF19, TNNT3, LLGL2, SEC61A2, ITPR2

Column: 41467_2021_22225_MOESM4_ESM.xlsx-Sheet1-Unnamed_63
Caption: Differential expression analysis was performed and normalized counts were generated using the DESeq**2**  Supplementary Data 2
Genes (6): FAM107B, S100A6, AMN1, CYB5R2, GSX1, SPHK1

Column: 41467_2021_22225_MOESM4_ESM.xlsx-Sheet1-Unnamed_64
Caption: Differential expression analysis was performed and normalized counts were generated using the DESeq**2**  Supplementary Data 2
Genes (5): RGCC, AMPD3, STAM, RPS27, LRRK2

Column: 41467_2021_22225_MOESM4_ESM.xlsx-Sheet1-Unnamed_65
Caption: Differential expression analysis was performed and normalized counts were generated using the DESeq**2**  Supplementary Data 2
Genes (6): PCDH9, GALNT18, CACNB2, SHC1, NPTX1, CNTN1

Column: 41467_2021_22225_MOESM4_ESM.xlsx-Sheet1-Unnamed_66
Caption: Differential expression analysis was performed and normalized counts were generated using the DESeq**2**  Supplementary Data 2
Genes (6): TAGLN2, ENKUR, SLITRK1, PRICKLE1, SLC16A3, MICAL2

Column: 41467_2021_22225_MOESM4_ESM.xlsx-Sheet1-Unnamed_67
Caption: Differential expression analysis was performed and normalized counts were generated using the DESeq**2**  Supplementary Data 2
Genes (6): ACBD5, NALCN, FAIM2, PLEKHA7, F11R, PIEZO2

Column: 41467_2021_22225_MOESM4_ESM.xlsx-Sheet1-Unnamed_68
Caption: Differential expression analysis was performed and normalized counts were generated using the DESeq**2**  Supplementary Data 2
Genes (5): LIMA1, ZBTB7C, LHX4, SYT13, OR4N2

Column: 41467_2021_22225_MOESM4_ESM.xlsx-Sheet1-Unnamed_69
Caption: Differential expression analysis was performed and normalized counts were generated using the DESeq**2**  Supplementary Data 2
Genes (6): NFASC, AKAP6, SLC11A2, CYP4F11, APLNR, ZNF438

Column: 41467_2021_22225_MOESM4_ESM.xlsx-Sheet1-Unnamed_70
Caption: Differential expression analysis was performed and normalized counts were generated using the DESeq**2**  Supplementary Data 2
Genes (6): IKBKE, SYT16, RAB5B, DMKN, PLAAT3, ARHGAP12

Column: 41467_2021_22225_MOESM4_ESM.xlsx-Sheet1-Unnamed_71
Caption: Differential expression analysis was performed and normalized counts were generated using the DESeq**2**  Supplementary Data 2
Genes (5): CREM, RNF41, MAPKAPK2, RASGRP2, CEACAM6

Column: 41467_2021_22225_MOESM4_ESM.xlsx-Sheet1-Unnamed_72
Caption: Differential expression analysis was performed and normalized counts were generated using the DESeq**2**  Supplementary Data 2
Genes (6): ZDHHC22, VSTM4, CEACAM1, SYT14, FOSL1, AGAP2

Column: 41467_2021_22225_MOESM4_ESM.xlsx-Sheet1-Unnamed_74
Caption: Differential expression analysis was performed and normalized counts were generated using the DESeq**2**  Supplementary Data 2
Genes (6): KCNK10, KLK13, SLC16A9, SMYD2, PHLDA1, CPT1A

Column: 41467_2021_22225_MOESM4_ESM.xlsx-Sheet1-Unnamed_75
Caption: Differential expression analysis was performed and normalized counts were generated using the DESeq**2**  Supplementary Data 2
Genes (5): LRRTM3, PYCR2, FGF19, PPFIA2, PTPN21

Column: 41467_2021_22225_MOESM4_ESM.xlsx-Sheet1-Unnamed_76
Caption: Differential expression analysis was performed and normalized counts were generated using the DESeq**2**  Supplementary Data 2
Genes (5): ANKS1B, SHANK2, SHC4, TSPAN15, ITPKB

Column: 41467_2021_22225_MOESM4_ESM.xlsx-Sheet1-Unnamed_78
Caption: Differential expression analysis was performed and normalized counts were generated using the DESeq**2**  Supplementary Data 2
Genes (6): C1orf198, DYSF, SYTL2, PEAK1, PSAP, SPRING1

Column: 41467_2021_22225_MOESM4_ESM.xlsx-Sheet1-Unnamed_79
Caption: Differential expression analysis was performed and normalized counts were generated using the DESeq**2**  Supplementary Data 2
Genes (6): TMEM132B, SOX8, ACTG2, SPOCK2, CARD16, EDARADD

Column: 41467_2021_22225_MOESM4_ESM.xlsx-Sheet1-Unnamed_80
Caption: Differential expression analysis was performed and normalized counts were generated using the DESeq**2**  Supplementary Data 2
Genes (6): DRD2, LGALS8, ASCC1, ZNF140, NKD1, EDAR

Column: 41467_2021_22225_MOESM4_ESM.xlsx-Sheet1-Unnamed_81
Caption: Differential expression analysis was performed and normalized counts were generated using the DESeq**2**  Supplementary Data 2
Genes (6): MT3, SAMD8, TFB2M, TFCP2L1, PCDH20, TECTA

Column: 41467_2021_22225_MOESM4_ESM.xlsx-Sheet1-Unnamed_83
Caption: Differential expression analysis was performed and normalized counts were generated using the DESeq**2**  Supplementary Data 2
Genes (6): CDON, FZD7, ADGRG1, RAP2A, CDHR1, PFKP

Column: 41467_2021_22225_MOESM4_ESM.xlsx-Sheet1-Unnamed_84
Caption: Differential expression analysis was performed and normalized counts were generated using the DESeq**2**  Supplementary Data 2
Genes (6): FGF14, NET1, TPPP3, GPR55, IFIT1, ST3GAL4

Column: 41467_2021_22225_MOESM4_ESM.xlsx-Sheet1-Unnamed_85
Caption: Differential expression analysis was performed and normalized counts were generated using the DESeq**2**  Supplementary Data 2
Genes (6): NMUR1, KIRREL3, EFS, RBM17, SORBS1, HPR

Column: 41467_2021_22225_MOESM4_ESM.xlsx-Sheet1-Unnamed_86
Caption: Differential expression analysis was performed and normalized counts were generated using the DESeq**2**  Supplementary Data 2
Genes (5): ENTPD1, VIM, TRPM8, ATP2C2, CMTM5

Column: 41467_2021_22225_MOESM4_ESM.xlsx-Sheet1-Unnamed_87
Caption: Differential expression analysis was performed and normalized counts were generated using the DESeq**2**  Supplementary Data 2
Genes (5): WSCD1, SLIT1, AGXT, NOVA1, KIAA1217

Column: 41467_2021_22225_MOESM4_ESM.xlsx-Sheet1-Unnamed_88
Caption: Differential expression analysis was performed and normalized counts were generated using the DESeq**2**  Supplementary Data 2
Genes (5): ADAMTS8, ATP1B2, MAB21L4, SFXN3, FAM177A1

Column: 41467_2021_22225_MOESM4_ESM.xlsx-Sheet1-Unnamed_89
Caption: Differential expression analysis was performed and normalized counts were generated using the DESeq**2**  Supplementary Data 2
Genes (5): PIRT, KAZALD1, KLHL28, NRP1, PRB2

Column: 41467_2021_22225_MOESM4_ESM.xlsx-Sheet1-Unnamed_90
Caption: Differential expression analysis was performed and normalized counts were generated using the DESeq**2**  Supplementary Data 2
Genes (6): BTRC, ANO7, EMP1, PARD3, MFAP4, MDGA2

Column: 41467_2021_22225_MOESM4_ESM.xlsx-Sheet1-Unnamed_91
Caption: Differential expression analysis was performed and normalized counts were generated using the DESeq**2**  Supplementary Data 2
Genes (6): NATD1, HNRNPF, ATL1, BOK, WBP1L, BHLHE41

Column: 41467_2021_22225_MOESM4_ESM.xlsx-Sheet1-Unnamed_92
Caption: Differential expression analysis was performed and normalized counts were generated using the DESeq**2**  Supplementary Data 2
Genes (5): RASSF4, TRIM9, ALDOC, PTHLH, DCLRE1A

Column: 41467_2021_22225_MOESM4_ESM.xlsx-Sheet1-Unnamed_93
Caption: Differential expression analysis was performed and normalized counts were generated using the DESeq**2**  Supplementary Data 2
Genes (6): OGDHL, COL2A1, ADRB1, FRMD6, BPIFB4, SEZ6

Column: 41467_2021_22225_MOESM4_ESM.xlsx-Sheet1-Unnamed_94
Caption: Differential expression analysis was performed and normalized counts were generated using the DESeq**2**  Supplementary Data 2
Genes (6): PROCR, C1QL1, TACC2, DDN, BICC1, ARMH4

Column: 41467_2021_22225_MOESM4_ESM.xlsx-Sheet1-Unnamed_95
Caption: Differential expression analysis was performed and normalized counts were generated using the DESeq**2**  Supplementary Data 2
Genes (5): HOXB3, INHBE, DNAJC12, HTRA1, RDH11

Column: 41467_2021_22225_MOESM4_ESM.xlsx-Sheet1-Unnamed_96
Caption: Differential expression analysis was performed and normalized counts were generated using the DESeq**2**  Supplementary Data 2
Genes (5): GLI1, DDX21, SEMA6D, TMEM100, ADGRA1

Column: 41467_2021_22225_MOESM4_ESM.xlsx-Sheet1-Unnamed_97
Caption: Differential expression analysis was performed and normalized counts were generated using the DESeq**2**  Supplementary Data 2
Genes (6): TFF3, ANKFN1, ARHGAP9, SECISBP2L, HK1, CEND1

Column: 41467_2021_22225_MOESM4_ESM.xlsx-Sheet1-Unnamed_98
Caption: Differential expression analysis was performed and normalized counts were generated using the DESeq**2**  Supplementary Data 2
Genes (6): AXIN2, MPPED2, TRPM2, TACR2, SCG3, RASSF3

Column: 41467_2021_22225_MOESM4_ESM.xlsx-Sheet1-Unnamed_99
Caption: Differential expression analysis was performed and normalized counts were generated using the DESeq**2**  Supplementary Data 2
Genes (5): LDLRAD3, TSPEAR, MYO5A, CUX2, MACROH2A2

Column: 41467_2021_22225_MOESM4_ESM.xlsx-Sheet1-Unnamed_100
Caption: Differential expression analysis was performed and normalized counts were generated using the DESeq**2**  Supplementary Data 2
Genes (5): ITGB2, PPA1, SNX22, MAPK8IP1, OAS1

Column: 41467_2021_22225_MOESM4_ESM.xlsx-Sheet1-Unnamed_101
Caption: Differential expression analysis was performed and normalized counts were generated using the DESeq**2**  Supplementary Data 2
Genes (5): HACD3, KSR2, BTBD17, COMTD1, MDK

Column: 41467_2021_22225_MOESM4_ESM.xlsx-Sheet1-Unnamed_102
Caption: Differential expression analysis was performed and normalized counts were generated using the DESeq**2**  Supplementary Data 2
Genes (6): CABP1, MYO9A, LRP4, DYDC2, ZNF521, PCBP3

Column: 41467_2021_22225_MOESM4_ESM.xlsx-Sheet1-Unnamed_103
Caption: Differential expression analysis was performed and normalized counts were generated using the DESeq**2**  Supplementary Data 2
Genes (5): LRCOL1, KCTD1, TSPAN14, FADS2, RCN2

Column: 41467_2021_22225_MOESM4_ESM.xlsx-Sheet1-Unnamed_104
Caption: Differential expression analysis was performed and normalized counts were generated using the DESeq**2**  Supplementary Data 2
Genes (5): AQP4, RTN3, LHFPL7, NMB, IDE

Column: 41467_2021_22225_MOESM4_ESM.xlsx-Sheet1-Unnamed_105
Caption: Differential expression analysis was performed and normalized counts were generated using the DESeq**2**  Supplementary Data 2
Genes (6): DACH1, TOX3, TM7SF2, A4GALT, SLC35G1, B4GALT6

Column: 41467_2021_22225_MOESM4_ESM.xlsx-Sheet1-Unnamed_106
Caption: Differential expression analysis was performed and normalized counts were generated using the DESeq**2**  Supplementary Data 2
Genes (6): TEX29, PLLP, MPPED1, NOC3L, KLHL14, LTBP3

Column: 41467_2021_22225_MOESM4_ESM.xlsx-Sheet1-Unnamed_107
Caption: Differential expression analysis was performed and normalized counts were generated using the DESeq**2**  Supplementary Data 2
Genes (5): MARVELD1, NOL3, GAL3ST3, RIT2, PARVG

Column: 41467_2021_22225_MOESM4_ESM.xlsx-Sheet1-Unnamed_108
Caption: Differential expression analysis was performed and normalized counts were generated using the DESeq**2**  Supplementary Data 2
Genes (6): TAFA4, CNNM1, ZNF821, GAS6, FCHSD2, ST8SIA5

Column: 41467_2021_22225_MOESM4_ESM.xlsx-Sheet1-Unnamed_109
Caption: Differential expression analysis was performed and normalized counts were generated using the DESeq**2**  Supplementary Data 2
Genes (6): NKX2-1, DCC, ASGR1, HHLA2, RAB30, GOT1

Column: 41467_2021_22225_MOESM4_ESM.xlsx-Sheet1-Unnamed_110
Caption: Differential expression analysis was performed and normalized counts were generated using the DESeq**2**  Supplementary Data 2
Genes (6): FAT3, LZTS2, DIPK1C, NLGN2, NKX2-8, DNAJB8

Column: 41467_2021_22225_MOESM4_ESM.xlsx-Sheet1-Unnamed_111
Caption: Differential expression analysis was performed and normalized counts were generated using the DESeq**2**  Supplementary Data 2
Genes (5): ZNF286A, NOLC1, SESN3, OLFM2, GATA2

Column: 41467_2021_22225_MOESM4_ESM.xlsx-Sheet1-Unnamed_112
Caption: Differential expression analysis was performed and normalized counts were generated using the DESeq**2**  Supplementary Data 2
Genes (5): NOTCH3, ZNF287, ESRRB, GUCY1A2, GSTO1

Column: 41467_2021_22225_MOESM4_ESM.xlsx-Sheet1-Unnamed_113
Caption: Differential expression analysis was performed and normalized counts were generated using the DESeq**2**  Supplementary Data 2
Genes (6): FXYD6, SMC3, FOXO3B, NCAN, CFAP92, SERPINA3
